Paper: PMC8726646
Gene lists read by software from the paper's tables and supplementary files (Rummagene). Names were converted to human gene symbols, whatever the organism studied; row order is not kept.

Column: KADI_10_1980257.nxml--Proteins
Caption: PPARγ-associated proteins using anti-Flag affinity beads and used the Flag-bound proteins for proteomics analyses. **Table 1**  List of associated proteins(bound)PPARγSTK38PPM1BRXRαSTK38LKCTD5MED1THRAP3
Genes (6): KCTD5, STK38L, THRAP3, PPM1B, MED1, STK38
